Paper: PMC8101183 (part 1 of 2)
Source: Rummagene, which extracts columns of genes from supplementary tables. Genes are given as human symbols even where the study used another organism, and not in the table's order.

Column: 12864_2021_7608_MOESM1_ESM.xlsx-ON_VS_OFF_UP-Table_S4a_Upregulated_genes_in_induced_ON_HBEC_CDC6_Tet-ON_cells
Caption: was reported that earlier versions of Table S4a and Table S4d in Additional file **11**  Additional file 11: Table S4a. Upregulated genes in induced (ON) HBEC CDC6 Tet-ON cells. Table S4b. Down regulated genes in induced (ON) HBEC CDC6 Tet-ON cells. Table S4c. Upregulated genes in ESCAPED (ESC) HBEC CDC6 Tet-ON cells. Table S4d. Down regulated genes in ESCAPED (ESC) HBEC CDC6 Tet-ON cells
Genes (1753): A4GALT, AARS2, ABCA1, ABCA12, ABCA3, ABCA5, ABCA7, ABCB4, ABCB6, ABCB7, ABCC2, ABCD1, ABCD3, ABHD5, ABI3BP, ABLIM2, ACACB, ACAD10, ACADSB, ACADVL, ACAP3, ACOT11, ACOT2, ACOX3, ACP3, ACP5, ACSF2, ACSL1, ACSL6, ACSM3, ACSS1, ACTN4, ACVR2B, ACYP2, ADAM21, ADAMTS13, ADAMTS15, ADAMTS7, ADAMTSL4, ADAT3, ADCY6, ADGRB2, ADGRL2, ADHFE1, ADI1, ADM, ADRB2, ADSS1, AEBP2, AGBL2, AGER, AGPAT4, AHDC1, AHNAK2, AJM1, AKAP13, AKAP6, AKAP9, AKR1B10, AKR1B15, AKR1C3, ALAD, ALDH2, ALDH3A1, ALDH3B2, ALDH4A1, ALDOB, ALDOC, ALG10B, ALS2CL, AMDHD2, AMOT, AMT, ANAPC2, ANG, ANGPT1, ANK3, ANKDD1A, ANKEF1, ANKFY1, ANKRD10, ANKRD13A, ANKRD23, ANKRD24, ANKRD26, ANKRD33B, ANKRD34A, ANKRD46, ANKRD65, ANO8, ANO9, ANOS1, ANXA8, ANXA8L1, ANXA9, AOPEP, AP1G2, AP4M1, AP5M1, APBB1, APBB3, APLP1, APOE, APOL1, APOL2, APOL3, AQP3, ARAP1, ARAP3, ARGLU1, ARHGAP23, ARHGAP24, ARHGAP30, ARHGAP4, ARHGAP45, ARHGEF16, ARHGEF19, ARHGEF25, ARHGEF37, ARHGEF4, ARID5A, ARL15, ARL4A, ARL5A, ARL6IP5, ARL6IP6, ARLN, ARMC5, ARMCX1, ARSA, ARSI, ASAP3, ASIC3, ATF5, ATF7IP2, ATG2A, ATG2B, ATM, ATOSA, ATP1A1, ATP2A2, ATP2B4, ATP6AP1, ATP6V0A1, ATP6V0D1, ATP6V0E2, ATP6V1A, ATP6V1H, ATP7A, ATRX, ATXN3, B2M, B3GALT4, B3GNT2, B3GNT9, B4GALT5, BACE1, BAG1, BAIAP2, BAIAP3, BARX2, BBOF1, BBOX1, BCAM, BCAS3, BCL11A, BCL2L11, BCL6, BCO2, BCORL1, BDH2, BEST4, BFSP1, BIK, BIRC3, BIRC6, BKGD, BMF, BMP1, BMP8A, BORCS7, BRAT1, BRICD5, BRME1, BRSK1, BRWD1, BRWD3, BST2, BTAF1, BTD, BTG2, BTN3A1, BTN3A2, BTN3A3, C11orf71, C16orf86, C17orf100, C19orf38, C1GALT1C1, C1QL1, C1QTNF6, C1R, C1RL, C1S, C1orf21, C20orf96, C21orf91, C2orf15, C2orf66, C2orf92, C3, C3orf62, C5AR1, C6orf132, CA11, CA2, CACFD1, CACNA2D2, CACNB3, CADM4, CALCOCO1, CALML4, CAMK2A, CAMK2B, CAMK2G, CAMK2N1, CAMSAP3, CAPN3, CAPS, CAPS2, CARD14, CARF, CASKIN1, CASP10, CASP2, CASP7, CASTOR1, CASZ1, CAV1, CAVIN2, CBLN3, CBR1, CBX7, CBY3, CCDC102B, CCDC120, CCDC136, CCDC146, CCDC159, CCDC183, CCDC191, CCDC39, CCDC74A, CCDC8, CCDC80, CCDC85C, CCDC88B, CCDC88C, CCDC9B, CCNG1, CCNL2, CCT6B, CD109, CD14, CD164L2, CD36, CD72, CD9, CDC42BPG, CDC42EP4, CDC42SE1, CDC50A, CDC6, CDH24, CDHR1, CDHR4, CDIP1, CDK11A, CDK18, CDK5, CDK5RAP3, CDKN1C, CDKN2B, CDNF, CDON, CDR2L, CDS2, CEBPA, CEL, CELSR2, CELSR3, CEMP1, CENATAC, CENPT, CEP135, CEP162, CERS4, CERS5, CERS6, CES3, CES4A, CFAP126, CFAP410, CFAP44, CFAP70, CFB, CFLAR, CGB7, CGN, CHAD, CHD4, CHKA, CHML, CHODL, CHP1, CHPF2, CHST12, CHURC1, CILP, CIMAP3, CIPC, CKB, CKMT1B, CLCA4, CLCN4, CLDN1, CLIC3, CLIP3, CLK1, CLK4, CLN3, CLSTN3, CLU, CLUL1, CLYBL, CMTM3, CMTM4, CMYA5, CNGA1, CNNM2, CNNM3, CNOT12, CNPY4, CNTNAP1, CNTNAP2, COL11A2, COL1A1, COL27A1, COL2A1, COL4A5, COL6A1, COL7A1, COMMD4, COPS2, COQ8A, CORO6, COX6B1, COX6B2, CPA4, CPAMD8, CPE, CPEB2, CPT1A, CPT1C, CPT2, CRABP2, CRACDL, CRBN, CREBRF, CREBZF, CREG1, CRELD1, CRMP1, CROCC, CROT, CRYAB, CRYBG2, CSAD, CSF1, CSPG4, CST3, CTDSPL, CTSD, CTSF, CTSK, CTSO, CTSV, CUL9, CUTA, CXADR, CXCL14, CXXC4, CYB561A3, CYB5D2, CYB5R1, CYB5R2, CYBRD1, CYLD, CYP2E1, CYP2U1, CYP4F2, CYP4F3, CYRIA, CYTH2, D2HGDH, DACH2, DAG1, DAPK1, DAPK2, DCAF6, DCAKD, DCBLD1, DCP2, DCST2, DDB1, DDB2, DDI2, DDR1, DDX17, DENND11, DENND1C, DENND5B, DENND6B, DEPP1, DGAT2, DGCR2, DGKH, DGLUCY, DHCR24, DHFR2, DHRS1, DHRS13, DHRS9, DHX58, DIP2A, DKK1, DKK3, DLG2, DLG4, DLL1, DLX4, DMPK, DMXL1, DNA2, DNAH1, DNAJA1, DNAJB2, DNAJB4, DNAJB6, DNAJC28, DNAL1, DNHD1, DNM1, DOC2A, DOCK1, DOCK8, DPP4, DPYD, DQX1, DRC11, DRC4, DRC9, DSC3, DSG3, DSP, DST, DTX3, DTX4, DUOX1, DUOXA1, DUSP1, DUSP10, DUSP9, DYRK1B, DZIP3, EBF4, ECH1, ECHDC3, EDA2R, EDN1, EDN2, EFCAB13, EFEMP1, EFEMP2, EFHC1, EFNA1, EFNA3, EFNA4, EFNA5, EFNB3, EFS, EHD2, EID1, EIF4A2, EIF4EBP2, ELF3, EME2, EML6, EMP2, ENDOD1, ENDOV, ENO2, ENO3, ENO4, ENPP2, ENTPD8, EOGT, EPHB3, EPHX1, EPM2A, EPM2AIP1, EPN3, EPPK1, ERAP2, ERBB3, ERMAP, ERV3-1, ESPN, ESR1, ETFB, ETFDH, ETNK1, ETS2, EVA1B, EVPL, EXD1, EXD3, EXOC3L1, EXOC6B, EXOC8, EYA1, EYA2, EYS, EZH1, F2R, F8, F8A1, FAABTP, FAAH, FAAH2, FADS3, FAM111A, FAM117B, FAM13B, FAM161A, FAM171A2, FAM184B, FAM222B, FAM227B, FAM229A, FAM234B, FAM53B, FANCE, FAR2, FASN, FAT2, FAXDC2, FBN1, FBRSL1, FBXL20, FBXL8, FBXO10, FBXO32, FBXO44, FBXW2, FBXW7, FCGBP, FCGRT, FGD4, FGF1, FGFR2, FGFR3, FHIP2A, FIBIN, FILIP1L, FKBP5, FKBP7, FLG, FLRT3, FLT3LG, FLVCR2, FMNL1, FMO4, FN3K, FNIP1, FOLR1, FOSL2, FOXN1, FOXN3, FOXO1, FOXO3, FOXO3B, FOXO4, FOXO6, FOXP2, FOXRED2, FRAT2, FRMD4A, FRMPD1, FUT8, FUZ, FXYD3, FZD2, FZD5, GAA, GABARAP, GABARAPL2, GABRE, GADD45B, GADD45G, GAL3ST4, GALC, GALNT11, GAMT, GAPVD1, GARIN5A, GAS1, GAS6, GASK1B, GATM, GBE1, GBP1, GBP2, GBP4, GCFC2, GCSAM, GDPD3, GGA1, GGA2, GGT6, GIGYF1, GIPR, GJA5, GJB5, GJD3, GK5, GLI4, GLMP, GLRB, GLS2, GLUL, GM2A, GMNN, GMPR, GNAL, GNAO1, GNB1L, GOLGA8A, GOLGA8B, GOLGB1, GP1BA, GPC1, GPD1L, GPHN, GPNMB, GPR132, GPR155, GPR15LG, GPR75, GPRC5A, GPT, GRAMD1C, GRAMD2A, GRAMD4, GRHL3, GRK4, GRN, GRTP1, GSDMB, GSN, GSTA4, GSTM2, GTF2I, GUSB, H2BC12, H3C6, HADHA, HADHB, HAP1, HAPLN3, HCAR2, HCAR3, HCFC1R1, HCFC2, HCN3, HDAC11, HDAC5, HDAC8, HECTD4, HEG1, HELQ, HELZ, HES2, HES4, HEXA, HEXD, HEXIM1, HGSNAT, HIGD2A, HIP1, HIPK2, HIVEP2, HIVEP3, HLA-DMA, HLA-DOB, HLA-DQB1, HMGN3, HNRNPU, HOGA1, HOPX, HPGD, HR, HS3ST6, HS6ST1, HSD11B1L, HSD17B3, HSD17B6, HSD3B7, HSF4, HSPA1A, HSPA1B, HSPA2, HSPA8, HSPB1, HSPB8, HSPBAP1, HSPG2, HTRA1, HYCC2, ICAM1, ICAM4, ID3, IDH2, IDUA, IER5L, IFFO2, IFI30, IFI44, IFI44L, IFI6, IFIT3, IFITM1, IFITM10, IFNE, IFNGR1, IFT172, IFT70A, IGF1R, IGFBP2, IGFBP5, IGIP, IGSF3, IGSF8, IGSF9, IKZF2, IL11RA, IL16, IL17RC, IL17RE, IL1RN, IL22RA1, IL23R, IL32, IL6R, IMPA2, ING4, INHA, INPP5D, INPP5J, INPPL1, INSR, INTS3, INTS6L, IP6K2, IP6K3, IQANK1, IQCE, IRAG2, IRAK4, IRF1, IRF5, IRF6, IRGQ, IRX2, IRX4, ISYNA1, ITGA10, ITGA2B, ITGA7, ITGAM, ITGB8, ITM2A, ITM2B, ITPRIPL2, JAG2, JAGN1, JAK3, JPH2, KANK2, KANK3, KAT2B, KBTBD4, KBTBD7, KCNAB2, KCNB1, KCND1, KCNH3, KCNJ13, KCP, KCTD7, KDM6B, KEAP1, KIAA0513, KIAA1143, KIFC2, KLHDC1, KLHDC8B, KLHL21, KLHL22, KLHL24, KLHL3, KLHL31, KLRG2, KMT2C, KMT2E, KMT5C, KPNA5, KRABD2, KREMEN1, KRT15, KRT16, KRT17, KRT19, KRT5, KYAT1, L3MBTL1, LAMA5, LAMB1, LAMB2, LAPTM4B, LASP1NB, LCAT, LDAF1, LDAH, LDB1, LEAP2, LENG8, LEPR, LFNG, LGALS3BP, LGALSL, LGI3, LGR4, LIMK2, LMBR1L, LMNTD2, LMTK3, LOX, LPCAT1, LPCAT3, LPIN3, LPP, LRBA, LRCH4, LRP1, LRP4, LRRC45, LRRC56, LSMEM1, LSP1, LSS, LTB, LTB4R, LTB4R2, LTBP3, LUC7L, LUC7L3, LY6D, LY6G5B, LYPD3, LYPD5, LYSMD4, LYST, MACF1, MAF, MAGED1, MAML3, MAMLD1, MANSC1, MAP3K12, MAP3K14, MAP3K3, MAP3K6, MAP3K8, MAP4K1, MAPK3, MAPK8IP3, MAPKBP1, MARCHF6, MARCKS, MASP2, MAST3, MATCAP1, MATN2, MAU2, MBD5, MBTD1, MCAM, MDM4, MEGF6, MEGF9, MEIS3, MELTF, METTL8, MFAP3L, MFAP5, MFGE8, MFSD1, MFSD11, MFSD2A, MICALL2, MINK1, MISP, MKRN2OS, MLXIP, MLXIPL, MLYCD, MMD, MMP24, MMP28, MN1, MOCS1, MOV10, MPP2, MPZL1, MPZL3, MR1, MRAS, MSI2, MSLN, MSRB1, MST1, MT1X, MTCL2, MTCP1, MTFR1L, MTHFR, MTMR11, MTSS2, MTUS1, MUC1, MUC19, MUC6, MVK, MVP, MX1, MXD4, MYCL, MYL6, MYL9, MYLK4, MYO6, MYOM2, MYORG, MYOZ2, NACC2, NADSYN1, NAGK, NAPA, NAPB, NARF, NATD1, NBEA, NBEAL1, NBEAL2, NCOA4, NCOA5, NDRG2, NDRG3, NDST1, NDUFA2, NEB, NECTIN4, NEDD4L, NEDD9, NEIL1, NEO1, NFAT5, NFIC, NFKBIA, NHERF1, NHLH2, NHLRC3, NHS, NHSL3, NICN1, NID1, NIPAL2, NIPAL4, NISCH, NKPD1, NLGN2, NLRC5, NLRP2, NME3, NMI, NMNAT2, NMRK1, NNAT, NOD2, NOL3, NOTCH1, NOTCH3, NOXA1, NOXRED1, NPEPPS, NPR3, NPTXR, NR2C1, NR2F2, NR3C1, NR6A1, NRARP, NRBP2, NREP, NRIP2, NRM, NSG1, NSUN6, NTF4, NTN5, NUDT13, NUMA1, NUPR1, NYAP1, OAZ2, OBSCN, OBSL1, OCEL1, ODAD3, OGFRL1, OLFM2, OLFML2A, OLR1, OPRL1, ORMDL3, OSBPL5, OSBPL7, OSER1, OSGEPL1, OSR1, OSTM1, OTUB2, OTUD1, OTULINL, OVCH2, OVGP1, OXR1, P2RX6, P2RY2, P3H3, P4HTM, PAK6, PALMD, PAN2, PAPLN, PAQR6, PAQR7, PARD6A, PARD6G, PARP10, PARP14, PAX6, PAXBP1, PBX1, PBXIP1, PCDH19, PCDH9, PCDHB14, PCDHGA10, PCDHGA11, PCDHGA12, PCDHGA6, PCDHGA9, PCDHGB3, PCDHGB6, PCDHGB7, PCDHGC3, PCGF6, PCMTD1, PCP2, PCSK1N, PCSK4, PCYOX1, PDCD4, PDE4C, PDE4D, PDE4DIP, PDE6A, PDGFB, PDK2, PDK3, PDK4, PDLIM1, PDPR, PDZD2, PDZD7, PDZK1IP1, PEDS1, PERP, PET117, PEX1, PEX11A, PEX6, PFDN5, PFKFB4, PGAM2, PGBD4, PGPEP1, PGRMC2, PHACTR2, PHF7, PHF8, PHKG2, PHLDB1, PHOSPHO1, PHTF2, PI4KA, PIANP, PIAS1, PIDD1, PIK3C2B, PIK3IP1, PIK3R1, PIK3R3, PIM3, PITPNM3, PJVK, PKIB, PKP1, PLA2G6, PLA2R1, PLCD3, PLCG1, PLD1, PLD3, PLEKHA7, PLEKHG6, PLEKHH3, PLIN4, PLPP1, PLSCR4, PLXNB1, PLXNB3, PMEL, PML, PNISR, PNLIPRP3, PNPLA2, PNPLA3, PNPLA7, PNRC1, PODXL, POFUT4, POGLUT1, POMT1, POU2F3, POU5F1, PPARGC1B, PPIF, PPL, PPP1R10, PPP1R12B, PPP1R13L, PPP1R3F, PPP2R2B, PPP6R2, PPT2, PPTC7, PRDM10, PRDM11, PRICKLE4, PRKAB2, PRKCA, PRKCD, PRKN, PROB1, PROC, PRODH, PROM2, PRRG2, PRRG4, PRRT1, PRRT2, PRRT3, PRSS22, PRSS8, PRX, PSAPL1, PSCA, PSMB10, PSMB9, PSME1, PSORS1C1, PSORS1C2, PSTPIP2, PTCHD4, PTEN, PTGR2, PTOV1, PTPN4, PTPRH, PURA, PURB, PUS10, PVRIG, PXMP4, PYHIN1, PYROXD2, QRICH1, RAB11FIP4, RAB24, RAB26, RAB30, RAB3A, RAB40B, RAB40C, RABGAP1L, RAC3, RALGAPA1, RALGDS, RALGPS1, RAMP1, RAPGEFL1, RASA1, RASAL2, RASD2, RASL11B, RASSF4, RASSF5, RBM43, RBMS3, RBP5, RC3H1, RCAN1, RCSD1, RDH16, RDX, REEP2, REL, REM2, RETREG1, RETREG3, REV3L, RFX5, RFX7, RGL4, RGS9, RHBDF1, RHBDL1, RHOB, RHOV, RHPN1, RIC1, RIMS2, RIN2, RIPK4, RIT1, RMDN2, RNASE4, RND2, RNF128, RNF145, RNF150, RNF152, RNF207, RNF208, RNF213, RNF39, RNPC3, ROM1, RORA, RPL3L, RPS6KA5, RRAGB, RRAGD, RRM2B, RSRP1, S100A4, S1PR5, SAA1, SAA2, SALL2, SAMD12, SAMD9L, SAMHD1, SAP25, SATB1, SCAPER, SCARA3, SCARF2, SCART1, SCD5, SCN2A, SCN4B, SCNN1D, SCPEP1, SCRN3, SDCBP, SDF2, SEC31B, SECTM1, SELENOM, SEMA3C, SEMA3E, SEMA3F, SEMA3G, SEMA4G, SEMA5B, SEMA6D, SENP5, SEPTIN4, SERINC4, SERPINA3, SERPINB13, SERPINB3, SERPINF1, SERPINF2, SESN1, SESN3, SETBP1, SEZ6L2, SFT2D2, SFTPD, SFXN5, SGK1, SGK2, SGPP2, SGSH, SGSM2, SH2B1, SH2D3C, SH3BP1, SH3GL3, SHF, SHFL, SHMT1, SHPRH, SHROOM2, SHTN1, SIAE, SIDT2, SIN3B, SIPA1L2, SIRPB2, SIX5, SKA2, SLC12A4, SLC12A5, SLC15A2, SLC16A12, SLC16A2, SLC17A5, SLC22A23, SLC22A5, SLC25A20, SLC25A40, SLC26A1, SLC26A11, SLC26A2, SLC26A6, SLC26A7, SLC27A3, SLC29A3, SLC2A11, SLC2A12, SLC2A6, SLC30A4, SLC31A2, SLC35A5, SLC35D1, SLC35E2B, SLC39A10, SLC39A11, SLC44A2, SLC44A3, SLC46A1, SLC46A3, SLC47A2, SLC4A11, SLC52A1, SLC68A1, SLC6A6, SLC7A6, SLC7A7, SLC7A8, SLC9A3, SLC9A5, SLC9A9, SLCO3A1, SLITRK5, SMARCD2, SMARCD3, SMPD1, SMPDL3A, SNCG, SNN, SNRPA1, SNX21, SNX27, SOD2, SORBS2, SORCS2, SOWAHB, SOX4, SP110, SPACA6, SPARC, SPATA18, SPEG, SPG7, SPIN2B, SPIN3, SPINK5, SPIRE2, SPRR1B, SPSB3, SPTSSA, SRD5A1, SREBF1, SRGAP3, SRRM2, SRRT, SRSF5, SS18L1, SSBP2, SSUH2, ST6GALNAC2, STAC3, STARD13, STARD5, STARD9, STAT2, STAT3, STAT5A, STAT6, STEAP3, STK36, STOM, STON2, STRC, STX12, STX19, SUGP2, SULF2, SULT1A2, SULT1E1, SUMO2, SUN1, SUOX, SUSD6, SVIL, SYCP2, SYNC, SYNE2, SYNE4, SYNGR1, SYNPO, SYNPO2, SYT15, SYT8, SYTL2, TACSTD2, TAGLN, TAOK2, TAPBP, TAPBPL, TBC1D17, TBC1D32, TBC1D8B, TBC1D9, TBX6, TCEA2, TCEAL1, TCEAL9, TCF7L2, TCIRG1, TCP11L2, TDRD6, TENM2, TENT5A, TENT5B, TERT, TESK2, TFAP2C, TFAP2E, TFCP2L1, TFPI, TGFBR3, TGM1, TGM5, THBD, THBS2, THBS3, THEM6, THOC2, THRB, TIGD7, TIMP2, TINCR, TJP3, TKT, TLCD2, TLCD4, TLE3, TLE4, TLR3, TLR5, TM4SF1, TMCC2, TMEM109, TMEM132A, TMEM135, TMEM139, TMEM143, TMEM144, TMEM175, TMEM178A, TMEM183A, TMEM184A, TMEM187, TMEM225B, TMEM229B, TMEM245, TMEM255A, TMEM38A, TMEM50B, TMEM63B, TMEM63C, TMEM79, TMEM80, TMEM86A, TMEM8B, TMEM91, TMOD2, TMOD4, TMPRSS4, TMPRSS9, TMT1A, TMTC2, TMTC3, TNFAIP3, TNFRSF14, TNFRSF21, TNFRSF25, TNFSF10, TNFSF11, TNIK, TNNI2, TNPO2, TNRC6A, TNRC6B, TNS2, TNS3, TOB1, TOM1, TOP3B, TOP6BL, TOR1AIP2, TP53INP1, TP53INP2, TP73, TPM1, TPP1, TPST2, TRAFD1, TRANK1, TRAPPC6A, TRERF1, TREX1, TRHDE, TRIM16, TRIM22, TRIM29, TRIM35, TRIM45, TRIM46, TRIM52, TRIM56, TRIM62, TRIM66, TRIT1, TRMT10A, TRMT9B, TRNP1, TRPV1, TSC1, TSC22D2, TSC22D3, TSHZ2, TSNAXIP1, TSPAN10, TSPOAP1, TSPYL2, TSPYL4, TSSK3, TSSK4, TTC14, TTC28, TTC3, TTC38, TUBD1, TUT4, TUT7, TXNDC16, UAP1L1, UBA7, UBB, UBE2V1, UBR3, UCN2, UGT1A6, ULK1, UNC13D, UNC5B, UNC5C, UNC5CL, UNKL, USH1G, USP2, USP31, USP49, VAMP1, VAMP5, VAMP8, VANGL2, VASH1, VAV3, VGLL3, VILL, VIPR1, VPS13A, VPS13B, VPS13C, VPS13D, VPS35L, VPS53, VSIG10L, VSIR, VSNL1, VSTM2L, VWA1, VWA3B, VWA7, VWCE, WBP1L, WDR19, WDR37, WDR7, WDR81, WDR90, WDR91, WDTC1, WHAMM, WHRN, WNT2B, WNT4, WNT9A, WWOX, XAF1, XPNPEP3, XRN1, YBEY, YBX2, YLPM1, YPEL2, YPEL3, YPEL4, ZBED6, ZBTB16, ZBTB18, ZBTB3, ZBTB47, ZBTB7C, ZC3H12A, ZC3H12C, ZC3H4, ZCCHC2, ZDHHC1, ZFC3H1, ZFP14, ZFP36, ZFP36L2, ZMAT3, ZMIZ1, ZMYM3, ZMYM6, ZNF10, ZNF136, ZNF141, ZNF189, ZNF219, ZNF223, ZNF224, ZNF234, ZNF248, ZNF266, ZNF277, ZNF296, ZNF302, ZNF337, ZNF345, ZNF362, ZNF383, ZNF395, ZNF404, ZNF425, ZNF467, ZNF483, ZNF488, ZNF493, ZNF514, ZNF517, ZNF540, ZNF546, ZNF552, ZNF581, ZNF585B, ZNF589, ZNF596, ZNF605, ZNF608, ZNF630, ZNF652, ZNF692, ZNF717, ZNF750, ZNF75D, ZNF783, ZNF789, ZNF793, ZNF814, ZNF83, ZNF846, ZNF862, ZNF91, ZNFX1, ZNRF2, ZSCAN20, ZSCAN23, ZSCAN4, ZSWIM8, ZZEF1

Column: 12864_2021_7608_MOESM1_ESM.xlsx-ON_VS_OFF_DOWN-Table_S4b_Down_regulated_genes_in_induced_ON_HBEC_CDC6_Tet-ON_cells
Genes (1855): AADAC, AADAT, AAGAB, AARS1, AASDH, AATF, ABCC3, ABCC4, ABCE1, ABCG1, ABTB2, ACAT2, ACBD7, ACD, ACER3, ACOT9, ACP1, ACSL3, ACSS2, ACTL6A, ACTN1, ACTR3, ACTR3B, ACY1, ADAM23, ADAM8, ADCY3, ADISSP, ADM2, ADSL, ADTRP, AGPAT5, AGR2, AIDA, AIFM2, AIMP2, AK6, AKAP12, AKIP1, AKIRIN2, AKR1C2, ALG5, ALKBH1, ALKBH2, ALKBH3, ALKBH8, ALMS1, ALOX5AP, ALOXE3, ALPK2, AMIGO2, AMN1, ANAPC10, ANAPC7, ANGEL1, ANGPTL4, ANK2, ANKRD27, ANLN, ANP32B, ANTXR2, ANXA3, ANXA6, AOX1, AP1AR, AP3M2, APBA2, APBB2, APEH, APEX2, APIP, APLP2, APRT, AREG, ARFGEF3, ARFRP1, ARG2, ARHGAP11A, ARHGAP19, ARHGAP25, ARHGAP26, ARHGAP31, ARHGAP40, ARHGEF2, ARIH2, ARL13B, ARL2, ARL2BP, ARMC10, ARMC6, ARMCX5, ARPC1B, ARPC2, ARRDC3, ARRDC4, ARSJ, ARTN, ASAP2, ASB1, ASF1B, ASH2L, ASL, ASNS, ASPM, ATF3, ATF4, ATG101, ATG3, ATIC, ATP13A2, ATP2B1, AUNIP, AURKA, AURKB, AVEN, AXIN1, AXL, B3GALNT1, B3GNT3, B4GALT7, B9D1, BACH2, BAG2, BAK1, BASP1, BBIP1, BCAR3, BCAT1, BCL10, BCL2L1, BCL3, BCL7C, BCS1L, BEGAIN, BEST1, BET1, BHLHE40, BICD1, BIRC5, BLM, BLTP3A, BMAL2, BMP6, BNIP1, BOC, BOD1, BOD1L2, BOLA3, BORA, BORCS8, BRCA1, BRCA2, BRI3, BRIP1, BTBD19, BTN2A1, BUB1, BUB1B, BUD23, BUD31, BZW1, BZW2, C11orf24, C11orf91, C12orf57, C12orf75, C17orf58, C18orf54, C19orf25, C1QBP, C1orf115, C1orf174, C1orf198, C1orf50, C4orf36, C5orf34, C7orf57, C8orf33, C8orf88, CA12, CACNB1, CAD, CALU, CAMP, CAMSAP2, CANX, CAPN2, CAPN8, CAPRIN2, CARD11, CARS1, CASK, CASP4, CAST, CAVIN3, CBARP, CBLC, CBS, CBX2, CBX4, CBY1, CCBE1, CCDC112, CCDC122, CCDC167, CCDC18, CCDC34, CCDC59, CCDC68, CCDC71, CCDC71L, CCDC85B, CCDC86, CCDC88A, CCDC9, CCNA2, CCNB1, CCNB2, CCNF, CCNH, CCNJ, CCSAP, CCT5, CD274, CD276, CD320, CD68, CDC14A, CDC20, CDC25A, CDC25B, CDC25C, CDC34, CDC42BPA, CDC42EP1, CDC42EP2, CDC45, CDCA2, CDCA3, CDCA5, CDCA7L, CDCA8, CDCP1, CDH13, CDH4, CDK1, CDK2AP1, CDK2AP2, CDK4, CDK7, CDKN2A, CDKN3, CDYL, CEBPD, CEBPG, CENPA, CENPE, CENPF, CENPH, CENPI, CENPK, CENPL, CENPM, CENPN, CENPO, CENPU, CENPW, CEP112, CEP120, CEP128, CEP55, CEP57L1, CEP83, CFAP20, CFAP20DC, CFAP97, CFDP1, CHAC1, CHAC2, CHAF1B, CHCHD10, CHCHD2, CHCHD3, CHCHD4, CHCHD5, CHCHD6, CHD1L, CHEK1, CHGB, CHIC2, CHLSN, CHMP3, CHRNA5, CHST10, CHST11, CHST15, CHST7, CHSY3, CHTF18, CHTOP, CIB1, CIP2A, CISD2, CISD3, CIT, CITED4, CKAP2L, CKAP4, CKLF, CKS1B, CKS2, CLBA1, CLCN5, CLDN7, CLGN, CLIC1, CLIP2, CLMB, CLMP, CMC2, CMC4, CMSS1, CMTM7, CNIH4, CNTRL, COA8, COG5, COL4A2, COL8A1, COLGALT1, COMMD10, COMMD7, COMMD8, COPE, COPG1, COPRS, COQ2, COQ3, CORO1A, CORO2A, COTL1, COX19, CPAP, CPM, CREB5, CREM, CSF3, CSGALNACT2, CSMD3, CSNK2A1, CSNK2A3, CSRNP2, CSRP1, CST6, CTCF, CTH, CTNNAL1, CTPS1, CTU2, CWC27, CXCL3, CXCL8, CYP1B1, CYP27B1, CYP2J2, CYP2S1, CYP4F11, CYP51A1, CYRIB, CYSTM1, DAB2, DAD1, DAPP1, DARS2, DAZAP1, DBF4, DBF4B, DBNL, DCAF13, DCAF4, DCPS, DCTD, DCTPP1, DCUN1D5, DDAH1, DDIAS, DDIT3, DDIT4, DDX10, DDX21, DEPDC1, DEPDC1B, DESI2, DGUOK, DHRS11, DHRS2, DHRS3, DHX34, DIAPH3, DIS3L, DKC1, DLC1, DLGAP5, DMGDH, DMKN, DMRTA2, DNAH14, DNAH5, DNAJB11, DNAJB9, DNAJC1, DNAJC10, DNAJC15, DNAJC17, DNAJC2, DNAJC21, DNAJC6, DNAJC9, DNPH1, DOCK5, DOK7, DORIP1, DPF1, DPM1, DPP9, DRAP1, DSCC1, DTD1, DTL, DTYMK, DUS4L, DUSP12, DUSP4, DUSP5, DUSP6, DUSP7, DYNLL1, DYNLT2B, DYRK4, DYSF, DZIP1, E2F5, E2F7, EBNA1BP2, ECE2, ECM2, ECT2, EDARADD, EDEM2, EDNRA, EEF1E1, EEF2KMT, EFHD2, EGR1, EGR3, EHD4, EIF1, EIF1B, EIF2B2, EIF2S2, EIF3D, EIF3J, EIF4E3, EIF4EBP1, EIF5A, EIF5A2, EIF5AL1, EIPR1, ELFN2, ELK3, ELOVL6, EMC8, EMC9, EME1, EMG1, EML1, ENC1, ENG, ENKD1, ENOPH1, ENOX2, ENTPD3, ENTR1, EOMES, EPB41L2, EPCAM, EPGN, EPHA2, EPOP, EPRS1, EPS8, ERCC6L, EREG, ERFE, ERICH2, ERN1, ERRFI1, ESCO2, ESPL1, ESYT1, ETV1, ETV4, ETV5, EXO1, EXOSC5, EXOSC8, F3, FAAP100, FAH, FAM107B, FAM110C, FAM120A, FAM120AOS, FAM167A, FAM168B, FAM169A, FAM174C, FAM204A, FAM216A, FAM219A, FAM241A, FAM24B, FAM86B1, FAM89A, FANCA, FANCD2, FANCI, FAP, FARP1, FARSA, FARSB, FBXO16, FBXO45, FBXO5, FBXO6, FCHO1, FCMR, FER, FERMT2, FEZ2, FGF2, FGF5, FHDC1, FHL1, FIBP, FKBP11, FKBP2, FKBP3, FLAD1, FLI1, FLII, FLNB, FN1, FOSL1, FOXA2, FOXC1, FOXD1, FOXF2, FOXJ2, FOXL1, FOXM1, FOXP4, FRAS1, FSCN1, FSD1, FSIP1, FSTL1, FTCDNL1, FTSJ1, FUT1, FUT3, FXN, FXYD5, FYN, FZD7, G0S2, G6PC3, GAB2, GABPB1, GADD45GIP1, GALE, GALNT18, GAPDH, GAR1, GART, GAS2L3, GCC1, GCDH, GCLC, GCLM, GDAP2, GDF15, GDPD1, GEM, GFER, GFOD1, GFPT1, GFUS, GGCT, GGH, GIN1, GINS2, GINS4, GJA1, GJA3, GJB2, GLRX, GLRX2, GLRX3, GLS, GLT8D2, GLUD2, GLYCTK, GMDS, GMEB2, GMIP, GMPPA, GMPPB, GNA15, GNB1, GNG11, GNG5, GNL3, GNPNAT1, GOLGA5, GOLM1, GOLT1B, GORASP2, GOT1, GPAA1, GPATCH4, GPCPD1, GPR153, GPR63, GPT2, GPX1, GPX3, GRB10, GREB1L, GRPEL1, GRPEL2, GSAP, GSDMA, GSKIP, GSS, GSTO1, GTF2A2, GTF2E2, GTF2H3, GTF3A, GTPBP2, GTPBP4, GTSE1, GUF1, H1-0, H1-10, H2AC6, H2AX, H2BC21, H3-3B, H3-5, HAPSTR1, HASPIN, HAUS7, HAUS8, HAX1, HBEGF, HBS1L, HCLS1, HDDC2, HDDC3, HDGF, HDGFL3, HEBP2, HEPHL1, HERPUD1, HES6, HEY1, HJURP, HK2, HM13, HMBS, HMGA1, HMGA2, HMGB2, HMGN1, HMMR, HNRNPA1L2, HNRNPAB, HNRNPH3, HNRNPL, HNRNPR, HOMER2, HOMER3, HOXB9, HOXC8, HPCAL1, HS3ST1, HSD17B12, HSD17B2, HSP90B1, HSPA13, HSPA5, HSPA9, HSPBP1, HTR7, HYOU1, IARS1, IBTK, ID1, IER2, IER3, IFFO1, IFRD1, IFRD2, IFT46, IFT57, IGF2R, IGFBP3, IL11, IL13RA2, IL15RA, IL17D, IL18R1, IL1A, IL1B, IL1RAP, IL31RA, IL33, IL33R, IL4R, IMP4, IMPDH2, ING2, ING3, INHBA, INHBE, INO80, INO80C, INO80E, INPP4B, INSC, INSYN2B, INTS12, INTS13, INTS15, IPO11, IPO4, IQCK, IQGAP3, IRAK1, IRAK1BP1, IRAK2, IRF2BP2, IRF7, ITFG2, ITGA1, ITGA2, ITGA3, ITGA5, ITGB4, ITGB5, ITPA, ITPR1, ITPRIP, ITSN1, JADE2, JAG1, JDP2, JHY, JOSD1, JPH1, JPT1, JUN, JUNB, KANSL2, KARS1, KATNB1, KATNBL1, KCNC4, KCNG1, KCNMA1, KCNN4, KCNQ5, KCTD15, KDELR2, KDELR3, KDM1B, KHDRBS3, KIAA0040, KIAA1549, KIAA1549L, KIF11, KIF14, KIF15, KIF18A, KIF18B, KIF20A, KIF21B, KIF22, KIF23, KIF26B, KIF2C, KIF4A, KIF4B, KIFC1, KIFC3, KNL1, KNSTRN, KPNA2, KRT10, KRT18, KRT23, KRT7, L1CAM, LAD1, LAMA1, LAMA3, LAMB3, LAMC2, LAMP3, LARP1B, LARP6, LARS1, LCA5, LENG1, LETM2, LIF, LIFR, LIG3, LIMA1, LIMCH1, LIPE, LIPG, LMAN1, LMCD1, LMNB1, LMNB2, LMO4, LONP1, LONRF1, LOXL2, LPAR1, LPAR2, LPAR3, LPIN2, LPXN, LRATD2, LRP8, LRRC49, LRRC59, LRRC8B, LRRC8C, LRRFIP1, LSM10, LSM14B, LSM4, LSM6, LURAP1L, LXN, LYAR, LYN, LYRM1, MACIR, MAD2L1, MAD2L2, MAFF, MAK16, MAL2, MAMSTR, MANF, MAP1B, MAP1LC3B, MAP1LC3B2, MAP1S, MAP3K20, MAP3K9, MAP7D3, MAPK13, MARCHF10, MARCHF3, MARK3, MATN3, MBD1, MBP, MCFD2, MCM10, MCMBP, MCUB, MCUR1, MDFI, MDFIC, ME1, ME2, MEA1, MEAK7, MECR, MED10, MED24, MED27, MED8, MELK, METRNL, METTL1, METTL22, METTL27, METTL4, METTL6, MIA2, MICAL1, MICAL2, MID1IP1, MIIP, MIS18A, MIX23, MKI67, MKKS, MLKL, MMAB, MMP1, MMP10, MMP9, MND1, MOCOS, MOK, MORC4, MORF4L2, MORN4, MPC1, MPHOSPH6, MPND, MREG, MRM1, MRPL11, MRPL12, MRPL17, MRPL19, MRPL2, MRPL22, MRPL3, MRPL37, MRPL42, MRPL46, MRPL47, MRPL48, MRPL54, MRPL9, MRPS10, MRPS15, MRPS18A, MRPS18B, MRPS22, MRPS23, MRPS9, MRTO4, MSC, MSRA, MSX2, MT1E, MT2A, MTAP, MTFP1, MTFR1, MTFR2, MTG1, MTHFD1L, MTHFD2, MTIF2, MTLN, MTMR2, MTRR, MXD1, MXRA8, MYBBP1A, MYBL1, MYBL2, MYC, MYDGF, MYEOV, MYNN, MYO10, MYO1C, MYO1D, MYO5B, MYZAP, NAA10, NAA15, NAGS, NAIF1, NAMPT, NANS, NARS1, NARS2, NAV3, NAXE, NCAPD2, NCAPG, NCAPG2, NCAPH, NCK2, NCOA7, NDC80, NDRG1, NDUFAF2, NDUFAF3, NDUFB7, NDUFB8, NDUFB9, NEDD1, NEIL3, NEK2, NEK3, NEK6, NELFE, NEMP1, NEMP2, NETO1, NETO2, NEURL1B, NFXL1, NGLY1, NHP2, NHSL1, NIBAN1, NIBAN2, NIFK, NIPAL1, NIPSNAP2, NIT2, NKX2-8, NLE1, NLN, NLRP1, NME1, NME2, NNMT, NOAZFP, NOC2L, NOC4L, NOG, NOL7, NOLC1, NOP16, NOP2, NOP56, NOPCHAP1, NOSTRIN, NPC1, NPM3, NQO1, NR1D1, NR2C2AP, NRBF2, NRBP1, NRG1, NRP1, NRP2, NSD2, NSMAF, NSMCE1, NSUN5, NT5C, NT5E, NTM, NTN4, NTSR1, NUCB2, NUCLEOLIN, NUDC, NUDCD2, NUDT15, NUDT22, NUDT3, NUF2, NUFIP1, NUSAP1, NXPH4, NXT1, OCIAD2, ODC1, ODF2, OGFOD1, OGG1, OIP5, ORAI2, ORC6, OSBPL10, OSBPL6, OSGIN1, OSMR, OSTC, OXCT1, OXNAD1, P2RX4, P2RX5, P3H2, P4HA3, P4HB, PA2G4, PABPC1L, PACC1, PADI3, PAICS, PAIP2, PAK1, PAK1IP1, PAPPA2, PAQR4, PAQR8, PARPBP, PARVA, PARVB, PAWR, PAXX, PBDC1, PBK, PC, PCBD2, PCDHAC2, PCED1B, PCK2, PCLAF, PCTP, PDCD1LG2, PDCD2L, PDCD5, PDCD6, PDE2A, PDE9A, PDIA3, PDIA4, PDIA5, PDIA6, PDK1, PDLIM2, PDLIM3, PDRG1, PEA15, PEAR1, PEMT, PES1, PEX26, PEX5L, PFAS, PFDN1, PFDN2, PFN1, PFN2, PGF, PGM2L1, PGM3, PHC2, PHF19, PHGDH, PHLDA1, PHLDA2, PIF1, PIGW, PIH1D1, PIK3CD, PIMREG, PIP4K2A, PITPNC1, PJA1, PKIA, PKMYT1, PKN1, PKP3, PLAT, PLAUR, PLEK2, PLEKHF1, PLEKHJ1, PLEKHN1, PLGRKT, PLK1, PLK3, PLK4, PLLP, PLPP5, PLXNA2, PM20D2, PMAIP1, PMEPA1, PMM2, PNMA1, PNPLA4, POC1A, POC5, POLD2, POLE4, POLQ, POLR1B, POLR3B, POLR3C, POLR3D, POLR3G, POPDC3, PORCN, PPCDC, PPDPF, PPIB, PPIL1, PPP1R11, PPP1R14B, PPP1R15A, PPP1R35, PPP2R2A, PPP2R5A, PRC1, PRDM4, PRDM5, PRDM8, PRDX4, PREB, PRELID1, PRELID2, PRELID3A, PRICKLE1, PRKAA2, PRKAG2, PRMT1, PRMT3, PRMT5, PROCR, PROSER1, PROSER2, PRPF38A, PRPS1, PRPS2, PRR11, PRR13, PRR3, PRR7, PRSS16, PRSS3, PRXL2C, PSAT1, PSENEN, PSMA7, PSMB6, PSMD14, PSMD2, PSMG1, PSPH, PSRC1, PTBP1, PTER, PTGER4, PTGES, PTGES2, PTGS2, PTHLH, PTP4A1, PTP4A3, PTPRZ1, PTRH1, PTRH2, PTS, PTTG1, PTTG2, PUM3, PUS1, PUS7, PVR, PXK, PXN, PYCR1, PYCR2, PYCR3, PYROXD1, QPCTL, QSOX1, QTGAL, QTRT2, RAB17, RAB23, RAB27A, RAB28, RAB32, RAB38, RAB39B, RAB3B, RAB3IP, RAB5A, RAB6A, RAB6D, RABEPK, RAC2, RACGAP1, RAD23A, RAD51, RAD51AP1, RAET1E, RAI14, RALB, RALY, RAN, RANBP1, RAP1B, RAP1GDS1, RAPGEF3, RASA2, RBCK1, RBM10, RBM14, RCN1, RDH11, RECQL4, REX1BD, REXO4, RFC4, RFC5, RFT1, RFTN1, RGP1, RGS19, RGS3, RHNO1, RHOBTB1, RHOBTB2, RHOF, RIOX2, RIPK2, RMI2, RNASE7, RNASEH1, RNASEH2A, RNASEH2B, RNF10, RNF115, RNF125, RNF138, RNF14, RNF181, RNF24, RNF25, RNF6, ROBO3, RPAP2, RPE, RPF1, RPF2, RPGR, RPL22L1, RPN1, RPP40, RPS6KA2, RPUSD3, RRBP1, RRM2, RRP12, RRP8, RRP9, RRS1, RSL1D1, RSL24D1, RSU1, RTCA, RTTN, RUMY2, RUNX2, RUVBL2, RWDD2A, RWDD2B, RXYLT1, S100A16, S100A9, S1PR3, SACK1D, SACK1G, SAE1, SAMD4A, SAPCD2, SAT1, SCCPDH, SCD, SCEL, SCFD1, SCG5, SCLT1, SCLY, SCML2, SCYL1, SDC3, SDCBP2, SDF2L1, SDHAF3, SDSL, SEC11C, SEC13, SEC23B, SEC24D, SEC61A1, SEC61G, SEC63, SEH1L, SEL1L3, SELENOS, SEMA3A, SEMA4F, SEMA7A, SENP3, SEPTIN11, SERINC2, SERP1, SERPINB1, SERPINB2, SERPINB8, SERPINE1, SERPINE2, SERPINH1, SESN2, SFR1, SFXN4, SGO1, SGO2, SGPL1, SGTB, SH2B2, SH2D2A, SH2D3A, SH2D4A, SH2D5, SH3BGRL2, SH3BGRL3, SH3BP4, SH3D19, SH3KBP1, SH3RF1, SH3TC1, SHB, SHCBP1, SHMT2, SHROOM3, SIAH2, SIGMAR1, SIRAL1, SKA1, SKA3, SLC10A7, SLC16A3, SLC16A4, SLC16A5, SLC19A1, SLC1A4, SLC20A1, SLC23A2, SLC25A13, SLC25A15, SLC25A25, SLC25A32, SLC25A39, SLC27A4, SLC29A1, SLC2A3, SLC2A4RG, SLC2A9, SLC30A1, SLC31A1, SLC35D4, SLC35E3, SLC35E4, SLC35F2, SLC35G1, SLC38A2, SLC3A2, SLC43A1, SLC45A4, SLC48A1, SLC52A2, SLC52A3, SLC5A10, SLC66A3, SLC6A15, SLC6A9, SLC7A1, SLC7A11, SLC7A2, SLC7A5, SLC7A6OS, SLC9A7, SLF2, SLFN5, SLIRP, SLIT3, SLITRK6, SLX9, SMAGP, SMARCB1, SMIM15, SMIM20, SMOX, SMPD2, SMS, SMTN, SMUG1, SMYD2, SMYD5, SNAPC5, SNF8, SNRNP27, SNRPA, SNRPC, SNRPD1, SNTA1, SNX10, SNX11, SNX22, SNX24, SNX5, SOBP, SOCS3, SORD, SORL1, SOWAHC, SPAG1, SPAG5, SPATA20, SPATA2L, SPATS2, SPC24, SPC25, SPDL1, SPECC1L, SPHK1, SPIRE1, SPRED1, SPRED2, SPRY2, SPRY4, SPRYD3, SPSB2, SPTB, SPX, SQOR, SRA1, SRGAP1, SRI, SRM, SRP19, SRP68, SRP72, SRPK1, SRPRA, SRPRB, SRPX, SRPX2, SRSF12, SRXN1, SSH1, SSR3, SSRP1, SSX2IP, ST3GAL1, ST3GAL5, ST6GALNAC3, STAMBPL1, STAT1, STC2, STEAP1, STIL, STK17A, STK17B, STK24, STK39, STK40, STMN1, STOML2, STPG1, STRAP, STT3A, SUN3, SUPT20H, SVEP1, SVIP, SWI5, SYBU, SYDE1, SYK, SYNE3, SYNGR3, SYNJ2, SYT1, TACC1, TACC3, TADA3, TAF4B, TAF9, TANC2, TAOK3, TARS1, TATDN1, TAX1BP1, TBC1D1, TBC1D16, TBC1D19, TBC1D31, TBL1X, TBX18, TCEA1, TCF12, TCF19, TCF7, TDRKH, TEAD4, TEDC1, TES, TFB2M, TFPI2, TFPT, TGFA, TGIF1, THAP1, THAP12, THAP3, THBS1, THOC5, THOC6, THSD4, TICRR, TIMCC, TIMM17A, TIMM17B, TIMM44, TIMM50, TIMM8A, TIMP1, TIMP4, TINAGL1, TINF2, TIPARP, TIPIN, TIPRL, TK1, TLNRD1, TLR6, TMC7, TMCC3, TMED2, TMEM126A, TMEM141, TMEM14B, TMEM154, TMEM156, TMEM177, TMEM214, TMEM218, TMEM223, TMEM231, TMEM234, TMEM268, TMEM35B, TMEM39A, TMEM39B, TMEM47, TMPO, TMSB4X, TNC, TNFRSF10A, TNFRSF11A, TNFRSF12A, TNFRSF6B, TNFSF15, TNRC18, TOM1L1, TOMM34, TOMM40, TOP2A, TOR3A, TP53, TPBG, TPD52L1, TPD52L2, TPM3, TPMT, TPST1, TPX2, TRA2B, TRABD2A, TRAF5, TRAIP, TRAM1, TRAP1, TREM2, TRIB1, TRIB3, TRIM14, TRIM2, TRIM36, TRIM47, TRIOBP, TRIP13, TRMT11, TRMT2B, TRMT6, TROAP, TSEN15, TSEN2, TSKU, TSLP, TSPAN1, TSPAN13, TSPAN4, TSPAN5, TSR1, TST, TSTD1, TSTD2, TTC19, TTC27, TTC4, TTK, TTL, TUBA1A, TUBA1B, TUBA1C, TUBB, TUBB3, TUBB4B, TUBE1, TUSC3, TWIST2, TXLNG, TXN, TXNDC11, TXNDC12, TXNDC17, TXNDC5, TXNIP, TXNL4A, TXNL4B, TXNRD1, U2AF1L4, UAP1, UBALD2, UBAP1, UBASH3B, UBE2C, UBE2F, UBE2J1, UBE2M, UBE2S, UBIAD1, UCHL3, UCK2, UFSP2, UGDH, UGP2, UHRF1, UHRF2, ULBP1, UPP1, URI1, USP1, USP13, USP16, USP36, USP43, USP54, UTP14A, UTP4, VBP1, VDR, VEGFA, VEGFC, VLDLR, VNN1, VPS37A, VPS37B, VRK2, WARS1, WASF3, WDFY2, WDR12, WDR17, WDR18, WDR25, WDR4, WDR41, WDR62, WDR74, WIPF1, WIPI1, WNT3, WNT7B, XBP1, XDH, XIAP, XPO5, XPOT, XPR1, XTBD1, YAE1, YAF2, YARS1, YBX1, YDJC, YEATS4, YIF1A, YRDC, ZBED2, ZBED3, ZBTB2, ZC2HC1A, ZC3H15, ZC3H7B, ZCCHC9, ZCRB1, ZDHHC16, ZDHHC2, ZFAND1, ZFAND2A, ZFAND2B, ZFAND3, ZFP36L1, ZFP64, ZFP69B, ZFPL1, ZFR, ZFYVE9, ZNF146, ZNF184, ZNF202, ZNF22, ZNF275, ZNF319, ZNF385C, ZNF391, ZNF408, ZNF410, ZNF419, ZNF470, ZNF473, ZNF511, ZNF528, ZNF593, ZNF598, ZNF627, ZNF664, ZNF696, ZNF697, ZNF704, ZNF768, ZNF770, ZNF773, ZNF777, ZNF787, ZNF816, ZNG1E, ZNHIT6, ZPR1, ZWILCH, ZWINT, ZXDB
